Paper: PMC11046918 (part 1 of 4)
Source: Rummagene, which extracts columns of genes from supplementary tables. Genes are given as human symbols even where the study used another organism, and not in the table's order.

Column: 12967_2024_5211_MOESM3_ESM.xlsx-C_Proteins_per_category-Table_S1_Protein_characterization_of_cell-free_myxoid_liposarcoma_scaffolds
Genes (22): ANXA1, ANXA11, ANXA2, ANXA4, ANXA5, ANXA6, ANXA7, EFHD1, EFHD2, MICU1, NID2, NRP1, RCN1, S100A10, S100A11, S100A13, S100A14, S100A4, S100A6, S100A8, S100A9, SDF4

Column: 12967_2024_5211_MOESM3_ESM.xlsx-C_Proteins_per_category-Unnamed_1
Genes (20): ANTXR1, BCAM, CD47, DAG1, FAT1, ITGA1, ITGA11, ITGA2, ITGA3, ITGA5, ITGA6, ITGAV, ITGB1, ITGB3, ITGB4, MCAM, PC, SGCE, SPON1, TGFBI

Column: 12967_2024_5211_MOESM3_ESM.xlsx-C_Proteins_per_category-Unnamed_3
Genes (64): AIP, ATPAF2, BAG6, CALR, CANX, CCT2, CCT3, CCT4, CCT5, CCT6A, CCT7, CCT8, COA1, COX15, CYBC1, DCTN1, DNAAF5, DNAJA3, DNAJA4, DNAJB1, DNAJB4, DNAJC10, DNAJC11, DNAJC13, DNAJC2, DNAJC25, DNAJC30, DNAJC7, DNAJC8, DNAJC9, FKBP3, FKBP4, FKBP9, HSP90AB1, HSP90B1, HSPE1, IGBP1, METTL17, NPM1, P4HB, PDIA3, PDIA4, PDIA5, PDIA6, PFDN5, PPIA, PPIB, PPIC, PPIF, PPIH, PPIL1, SURF1, SURF4, TBCB, TBCC, TBCD, TBCE, TCP1, TMX3, TOR1A, TOR4A, TRAP1, TXNDC5, VBP1

Column: 12967_2024_5211_MOESM3_ESM.xlsx-C_Proteins_per_category-Unnamed_4
Genes (29): ANP32A, ANP32B, ANP32E, ASH2L, CBX8, CCAR1, CCAR2, DEK, DKC1, ELP3, HIRA, HPF1, KDM4A, MYBBP1A, NCAPD2, NIPBL, PBRM1, PDS5A, PDS5B, RB1, SAP18, SETSIP, SIN3A, SMARCC2, SMYD3, STAG1, STAG2, SUPT16H, TRIP13

Column: 12967_2024_5211_MOESM3_ESM.xlsx-C_Proteins_per_category-Unnamed_5
Genes (115): ABLIM1, ACTB, ACTC1, ACTL6A, ACTR10, ACTR1A, ACTR1B, ACTR2, ACTR3, ADD1, ADD3, AFDN, ARPC1A, ARPC1B, ARPC3, ARPC4, ARPC5, CAP1, CAPG, CAPZA1, CAPZA2, CFL1, CKAP5, CLASP1, CLASP2, CORO1A, CORO1B, CORO1C, COTL1, DBN1, DCTN2, DCTN3, DSP, DSTN, DYNC1H1, DYNC1I2, DYNC1LI1, DYNC2H1, DYNLL2, EPPK1, EVPL, EZR, FLG2, FSCN1, GOLGA3, GSN, HIP1, HIP1R, KANK2, KIF5B, KIFC1, LIMA1, LMOD1, MACF1, MAP1B, MAP1S, MAP7D1, MAPRE1, MAPRE2, MICAL1, MSN, MYL12B, MYL6, MYO1B, MYO1C, MYO1F, MYO1G, MYO5C, NUDC, NUMA1, PACSIN2, PACSIN3, PARVA, PARVB, PARVG, PDCD6, PDLIM3, PDLIM4, PFN1, PFN2, PKP2, PKP4, PLEC, PLS3, PPL, RDX, SEPTIN1, SEPTIN7, SEPTIN9, SGCD, STOM, SUN1, SUN2, SVIL, SYNPO2, TAGLN2, TMOD3, TNS1, TNS2, TNS3, TPT1, TRIOBP, TRIP11, TUBB4B, TUBG1, TUBGCP2, TUBGCP3, TUBGCP4, TWF1, TWF2, VPS4A, VPS4B, WASF2, WDR1, ZW10

Column: 12967_2024_5211_MOESM3_ESM.xlsx-C_Proteins_per_category-Unnamed_6
Genes (15): A1BG, FCGR2B, FCGRT, GLIPR2, HLA-DPB1, HLA-DRA, HLA-DRB1, HLA-F, IGSF8, LOC102723407, LSR, PECAM1, PTGFRN, TAPBP, TAPBPL

Column: 12967_2024_5211_MOESM3_ESM.xlsx-C_Proteins_per_category-Unnamed_7
Genes (39): AGRN, ATRN, CLP1, COL15A1, COL16A1, COL1A1, COL1A2, COL3A1, COL4A1, COL4A2, COL5A1, COL5A2, COL5A3, COL6A1, COL6A3, COL7A1, EFEMP1, EFEMP2, FBLN5, FCGBP, GAS6, HAPLN3, HSPG2, LAMA3, LAMA5, LAMB1, LAMB2, LGALS1, LGALS3, LGALS4, LGALS9, LGALSL, LTBP1, LTBP3, P3H1, P3H3, SPARC, VCAN, VWA1

Column: 12967_2024_5211_MOESM3_ESM.xlsx-C_Proteins_per_category-Unnamed_8
Genes (45): BZW2, CBFB, CTBP1, DNTTIP1, DRAP1, ERH, FHL2, FHL3, GNE, HDGF, HEBP1, IFI16, ILF2, IRF2BP2, IRF2BPL, LZTFL1, MED27, MEF2D, MNDA, NACA, NFATC2, NFKB2, NFXL1, NR2F6, NRF1, PIR, POGZ, PSIP1, PTX3, PURA, PURB, RBPJ, RELA, RFX1, STAT2, STAT3, STAT5A, STAT5B, STAT6, TEAD3, TFCP2, THOC2, UBTF, ZC3H15, ZMYM3

Column: 12967_2024_5211_MOESM3_ESM.xlsx-C_Proteins_per_category-Unnamed_9
Genes (16): ANGPTL2, CLEC11A, CLEC3A, CXCL13, CXCL14, EFNB1, FGB, FN1, GMFB, GPNMB, MDK, PDF, RIF1, TGFB1, TMPO, WNT5A

Column: 12967_2024_5211_MOESM3_ESM.xlsx-C_Proteins_per_category-Unnamed_10
Genes (131): ANKFY1, AP1B1, AP1G1, AP1M1, AP1M2, AP1S1, AP1S2, AP2A1, AP2A2, AP2B1, AP2M1, AP2S1, AP3B1, AP3M1, AP3M2, AP4S1, ARCN1, BCAP29, BCAP31, BLOC1S1, CAVIN1, CHMP1A, CHMP1B, CHMP4B, CLTA, CLTC, CMTM3, CMTM6, COG4, COPA, COPB1, COPB2, COPE, COPG1, COPG2, DNM1L, DNM2, DYSF, EEA1, EHD1, EHD2, EHD3, EHD4, EXOC3, EXOC4, EXOC5, EXOC6, EXOC6B, GAK, GOPC, GOSR1, GOSR2, HOOK3, LAMP1, LAMP2, LLGL1, LMAN1, LMAN2, LMAN2L, MX2, MYOF, NAPG, OCIAD1, OCIAD2, OPA1, PDCD6IP, PEX5, PICALM, PPCS, PTPN23, RABAC1, REEP3, REEP4, REEP5, SCARB2, SCFD2, SEC23A, SEC23B, SEC24A, SEC24B, SEC24C, SEC24D, SEC61B, SNAP23, SNAP29, SORL1, SORT1, STAB1, STON1, STX3, STX4, STX8, STXBP2, STXBP3, SYNGR1, SYNGR2, TFG, TMED1, TMED10, TMED3, TMED4, TMED5, TMED7, TMED9, TNFAIP2, TRAPPC2L, TRAPPC4, TXLNA, USO1, VAMP7, VAPA, VAPB, VPS11, VPS13A, VPS13C, VPS16, VPS18, VPS25, VPS26B, VPS28, VPS29, VPS33A, VPS33B, VPS35, VPS36, VPS45, VPS52, VPS53, VTI1B, WASHC5, ZFPL1

Column: 12967_2024_5211_MOESM3_ESM.xlsx-C_Proteins_per_category-Unnamed_11
Genes (505): ACAA1, ACAA2, ACAD8, ACAD9, ACADM, ACADS, ACADVL, ACAT1, ACAT2, ACLY, ACO2, ACOT1, ACOT13, ACOT7, ACOX1, ACOX3, ACP2, ACSF2, ACSF3, ACSL1, ACSL3, ACSL4, ACSL5, ACSS1, ACSS2, ACSS3, ADPGK, ADPRS, ADSL, AGPAT3, AGPAT4, AGPAT5, AGT, AHCY, AHCYL2, AIFM1, AK1, AK2, AK3, AKR1A1, AKR1B1, ALAD, ALDH16A1, ALDH18A1, ALDH1A1, ALDH1A3, ALDH1B1, ALDH1L2, ALDH2, ALDH3A2, ALDH4A1, ALDH5A1, ALDH6A1, ALDH7A1, ALDH9A1, ALDOA, ALDOC, ALG1, ALG11, ALG14, ALG2, ALG3, ALG5, ALG6, ALG8, ALG9, ALOX5AP, ALPL, AMDHD2, AMPD2, AMPD3, AOC3, APRT, ASS1, B3GALT6, B3GAT3, B4GALT1, B4GALT4, B4GAT1, BCAT1, BCAT2, BDH1, BLVRA, BLVRB, BPGM, BPHL, BPNT1, BPNT2, CAD, CBR1, CBR4, CDIPT, CDS2, CEPT1, CHDH, CHPF, CHPF2, CHST14, CIAO3, CMAS, CMPK2, CNP, COASY, COMTD1, COQ3, COQ5, COX5A, COX5B, COX6B1, COX7A1, COX7A2, COXFA4, CPOX, CPT1A, CPT2, CRAT, CRYL1, CS, CTHRC1, CTPS1, CTPS2, CYB5R3, CYBB, CYP20A1, CYP27A1, CYP2S1, CYP2U1, CYP51A1, CYP7B1, D2HGDH, DAD1, DAGLB, DCAKD, DCK, DCPS, DCXR, DDAH1, DDAH2, DDOST, DERA, DGKA, DGUOK, DHCR7, DHRS1, DHRS13, DHRS7, DHRS7B, DHTKD1, DLD, DLST, DNPH1, DPH5, DPM1, DPM3, DPYSL2, DPYSL5, EBP, ECHDC1, ECHS1, EDIL3, EHHADH, EMG1, ENO1, ENO2, ENO3, EOGT, EPHX1, EPHX2, EPX, ERO1A, ETFA, ETFB, ETFDH, EXT2, F13A1, FAHD1, FAHD2A, FDFT1, FDPS, FDXR, FECH, FLAD1, FN3K, FN3KRP, FNTA, FNTB, FTO, FUCA2, FUT8, GAA, GALK1, GALK2, GALNT1, GALNT2, GALNT3, GALNT4, GALT, GANAB, GAPDH, GATM, GCLC, GCLM, GDE1, GDPD1, GFUS, GLA, GLCE, GLO1, GLRX, GLRX5, GLUD1, GLYR1, GMDS, GMPPA, GMPPB, GMPS, GNPAT, GNPDA1, GOT2, GPD1L, GPD2, GPI, GPX1, GPX4, GPX8, GRHPR, GSR, GSS, GSTA1, GSTK1, GSTM2, GSTM3, GSTP1, GSTZ1, GUCY1B1, GYG1, H6PD, HAAO, HACL2, HADHB, HBG1, HDHD2, HDHD5, HEXA, HEXB, HIBCH, HINT1, HINT2, HK1, HK2, HMGCL, HMOX2, HSD17B10, HSD17B8, HSD3B7, HSDL1, HSDL2, IDH1, IDH3A, IDH3B, IDH3G, IDUA, IMPA1, IMPA2, IMPDH1, IMPDH2, INPP5K, ISOC1, IVD, KDM1A, KDSR, KYAT3, L2HGDH, LBR, LCLAT1, LCMT1, LDHA, LDHB, LHPP, LOX, LOXL2, LPCAT1, LPCAT3, LPGAT1, LSS, LYPLA2, MAGT1, MAOA, MAOB, MAT2B, MBLAC2, MBOAT2, MBOAT7, MCCC1, MCCC2, MDH1, MECR, METTL13, MGAT1, MGST1, MGST3, MIF, MMAA, MMUT, MOGS, MPO, MPST, MRI1, MSRA, MT-CO1, MT-CO2, MT-ND2, MT-ND5, MT-ND6, MTHFS, MTMR1, MTMR9, MTPAP, MVD, NAA10, NAA15, NAA16, NAA35, NAA50, NADSYN1, NAMPT, NAPRT, NAT14, NAXE, NCEH1, NDUFA10, NDUFA11, NDUFA13, NDUFA2, NDUFA6, NDUFA7, NDUFA8, NDUFA9, NDUFB10, NDUFB11, NDUFB4, NDUFB5, NDUFB6, NDUFB7, NDUFC1, NDUFC2, NDUFS1, NDUFS2, NDUFS4, NDUFS6, NDUFS7, NDUFS8, NDUFV1, NIT1, NIT2, NME2, NME3, NNT, NOS3, NQO1, NSDHL, NT5DC2, NTPCR, NUDT2, NUDT3, OAS1, OAS2, OAS3, OCRL, OGA, OGDH, OPLAH, OXCT1, PAM, PANK4, PC, PCBD2, PCCA, PCCB, PCK2, PCMT1, PCYOX1, PDE3A, PDF, PDHA1, PDHB, PDHX, PDPR, PDXK, PFKL, PFKM, PFKP, PGAM1, PGAM5, PGD, PGK1, PGM1, PGM2, PGM2L1, PGM3, PGM5, PGP, PI4K2A, PI4KA, PIK3C2A, PIK3C2B, PIK3C3, PIP4K2B, PIP4K2C, PISD, PKM, PLA2G2A, PLBD1, PLBD2, PLCG2, PLPP1, PMVK, PNPT1, POR, PORCN, PPA1, PPA2, PPIP5K2, PPOX, PRDX1, PRDX2, PRDX3, PRDX5, PRDX6, PRPS1, PRPS2, PRPSAP1, PSAT1, PTDSS1, PTGES2, PTGS1, PXDN, PYCR1, PYCR2, PYGB, PYGL, RABGGTA, RABGGTB, RDH11, RDH13, RDH14, RPN1, RPN2, RRM1, RRM2, SACM1L, SAMHD1, SAT2, SBF1, SBF2, SCO1, SCO2, SDHA, SDHB, SGPP1, SHMT1, SHMT2, SHPK, SMPD4, SORD, SPTLC1, SPTLC2, SQLE, SQOR, SRM, ST3GAL4, STS, STT3A, STT3B, SUCLA2, SUCLG1, TALDO1, TBXAS1, TECR, TGM1, TK2, TKFC, TKT, TM7SF2, TMLHE, TMT1A, TMT1B, TMX2, TP53RK, TPI1, TPMT, TST, TUSC3, TXN, TXNL1, UCK2, UCKL1, UGDH, UGGT1, UGGT2, UMPS, UQCRQ, VKORC1, WDR82, XXYLT1

Column: 12967_2024_5211_MOESM3_ESM.xlsx-C_Proteins_per_category-Unnamed_12
Genes (210): ACO1, ADAR, APTX, ATXN2, ATXN2L, BRIX1, BUB3, CAD, CDC40, CHERP, CLP1, CMSS1, CNOT1, CPSF3, CPSF6, CPSF7, CRNKL1, CTR9, DCAF13, DDB1, DHX15, DHX16, DHX29, DHX30, DHX32, DHX35, DHX37, DHX9, DIS3, DNAAF10, DNMT1, ELOB, ELP1, ERCC2, ERCC3, ESRP1, ESRP2, EXOSC2, EXOSC6, FBL, FTSJ3, FUBP1, FUS, G3BP1, GRSF1, GTF2H4, GTF3C1, GTF3C3, GTF3C4, GTF3C5, GTPBP3, HEATR1, HINT3, HNRNPK, HNRNPR, IGF2BP2, ILF3, IMP3, IMP4, KHDRBS1, KHSRP, LARP1, LARP7, LIG3, LSM2, LSM4, LSM6, MBNL1, MCM4, MCM6, MCM7, MECP2, MED23, MLH1, MRM1, MRPL44, MSH2, MSH3, MSH6, MTREX, NAT10, NCBP1, NCBP2, NEIL2, NGDN, NOL6, NOL9, NONO, NOP14, NOP9, NOS3, NSUN2, NXF1, ORC5, OSGEP, PAPOLA, PARN, PARP1, PATL1, PCNA, PDCD11, PDE12, PES1, POLD1, POLR1C, POLR2A, POLR2B, POLR2C, POLR2D, POLR2E, POLR2G, POLR2H, POLR3F, PPAN, PRIM1, PRPF19, PRPF4, PRPF6, PRPF8, PSPC1, PTCD1, PUF60, PUM1, QTRT1, QTRT2, RAE1, RAVER1, RBM14, RBM15, RBM17, RBM22, RBM26, RBM4, RBM47, RECQL, RFC2, RFC3, RFC5, RIF1, RNASEH2A, RNH1, RPA2, RPP30, SART3, SBDS, SF3A1, SF3B2, SF3B3, SF3B6, SFPQ, SKIC2, SMARCA1, SMARCA4, SMARCA5, SNRNP70, SNRPA1, SNRPB, SNRPD1, SNRPD3, SNRPE, SNRPF, SRP14, SRP54, SRP68, SRRM1, SRSF1, SRSF10, SRSF11, SRSF2, SRSF3, SRSF5, SRSF6, SRSF7, SRSF9, SUB1, SUPV3L1, SYNCRIP, TAF15, TAF2, TAF6L, TBPL2, TEP1, TFAP2A, TFB1M, TFB2M, TFIP11, THOC1, TOP1, TOP2B, TOP3B, TRMT10C, TRMT1L, TRMT5, TRMT61A, TRNT1, TSLIG3A, U2SURP, UPF2, UTP15, UTP25, UTP6, WDR33, WRNIP1, XPOT, XRCC5, XRCC6, XRN1, XRN2, ZC3H7A, ZNF207

Column: 12967_2024_5211_MOESM3_ESM.xlsx-C_Proteins_per_category-Unnamed_13
Genes (287): AAK1, ABHD16A, ACP1, ADAM9, ADAMTS12, ADAMTS4, ADAMTSL4, AEBP1, AFG3L2, AKT1, AKT2, ANAPC1, ANAPC7, APEH, APH1A, ARAF, ASPH, ATG3, ATG7, ATL1, ATL3, ATM, C1R, C1S, CACYBP, CAMK2D, CAMK2G, CAND1, CAP1, CAPN1, CAPN2, CAPN5, CDC16, CDC23, CDC27, CDC42BPA, CDC42BPB, CDK1, CDK11B, CDK4, CDK5, CDK6, CFI, CLPB, CLPP, CLPX, CNDP2, COLGALT1, COPS4, CPB2, CPD, CPQ, CPXM1, CRTAP, CSNK1A1, CSNK1G1, CTSA, CTSC, CTSK, CTSZ, CUL1, CUL2, CUL3, CUL4A, CUL4B, CUL5, DAPK1, DCAF8, DCLK1, DNPEP, DPP3, DPP7, DPP8, DPP9, DRG1, DTX3L, DUSP23, EIF2AK2, EIF2AK4, ENPEP, ERAP1, ERAP2, ERMP1, FNDC3A, FNDC3B, GGH, GGT1, GRK2, GSK3B, HECTD3, HERC4, HM13, HTRA3, HUWE1, IDE, IKBKB, ILK, ITCH, LGMN, LNPEP, LONP1, LTN1, MAN1A1, MAN1A2, MAN1B1, MAN1C1, MAP2K3, MAP3K20, MAP3K4, MAP3K7, MAP4K4, MAPK1, MAPK3, MARCHF5, MARK2, MED20, MEST, METAP1, MGAT1, MIB1, MID1, MIPEP, MKRN2, MME, MMP11, MMP14, MOCS3, MTOR, MYCBP2, NAE1, NDRG3, NEDD4L, NEK6, NEK7, NLN, NPEPPS, OGFOD3, OGT, OTUB1, P3H4, P4HA1, P4HA2, PAK2, PAK4, PALD1, PAPLN, PARL, PCOLCE, PDK1, PDK3, PDP1, PEPD, PHKG2, PITRM1, PKN2, PLG, PLOD1, PLOD2, PLOD3, PMPCA, PMPCB, POMGNT1, PPM1F, PPM1G, PPP1CA, PPP2CA, PPP2R2A, PPP2R5A, PPP2R5D, PPP3CB, PPP4C, PPP5C, PPP6C, PPT1, PRCP, PREPL, PRKAA1, PRKAA2, PRKCA, PRKCD, PRKCI, PRKD2, PRKDC, PRMT5, PRP4K, PSEN1, PSMA1, PSMA3, PSMA5, PSMA6, PSMA7, PSMB1, PSMB2, PSMB3, PSMB4, PSMB5, PSMB6, PSMB8, PSMC1, PSMC3, PSMC4, PSMC5, PSMC6, PSMD1, PSMD12, PSMD13, PSMD3, PSMD4, PSMD5, PSMD8, PTP4A1, PTPA, PTPN11, PTPN2, PTPN9, PTPRF, RCE1, RIOK2, RNF121, RNF31, ROCK1, ROCK2, RPS6KA1, RPS6KA5, SCYL1, SEC11A, SMG1, SNX15, SPCS2, SPCS3, SPG7, SPPL2A, STAMBP, STK3, TAB1, TAOK3, TEP1, TFRC, THOP1, THSD4, TINAGL1, TPP2, TRAPPC12, TRIM21, TRIM26, TRIM27, TRIM3, TRIM38, TRIM4, TRIP12, TRRAP, TSG101, UBA2, UBA3, UBA6, UBE2D3, UBE2J1, UBE2K, UBE2L3, UBE2M, UBE2N, UBE2Q1, UBE2V1, UBE3C, UBE4A, UBR1, UBR2, UBR3, UBR4, UBR5, UEVLD, UFL1, UQCRC1, UQCRC2, USP10, USP16, USP24, USP34, USP39, USP47, USP7, USP8, USP9X, VCPIP1, XPNPEP1, YME1L1, ZMPSTE24

Column: 12967_2024_5211_MOESM3_ESM.xlsx-C_Proteins_per_category-Unnamed_14
Genes (135): A2M, ABR, AGT, APPL2, ARAP3, ARF4, ARF5, ARF6, ARFGEF2, ARHGAP1, ARHGAP10, ARHGAP18, ARHGAP26, ARHGAP4, ARHGAP5, ARHGDIA, ARHGDIB, ARHGEF1, ARHGEF10L, ARHGEF40, ARHGEF7, ARL1, ARL5B, ATL1, ATL3, BCR, C3, C5, CCNK, CDC42, CSNK2B, CSTB, DEPTOR, DOCK1, DOCK10, DOCK11, DOCK4, DOCK5, DOCK7, DOCK8, DOCK9, FBLIM1, GAPVD1, GBF1, GDI1, GDI2, GIMAP2, GIMAP4, GNA11, GNA13, GNAI2, GNAI3, GNAQ, GNAS, GNB2, GNB4, GNG12, HERC2, IGFBP3, IQGAP1, IQGAP2, IQSEC1, ITIH4, ITIH5, LPP, MOB2, MOB4, MON2, MRPL38, NF1, NRAS, NSFL1C, OLA1, PEBP1, PHKA2, PHKB, PIK3R4, PPP1R7, PPP2R1A, PPP6R2, PPP6R3, PREB, PREX1, PRKAG1, PRKAR1A, PRKAR2A, PRKAR2B, PRKCSH, PTPA, RAB3GAP1, RAB3GAP2, RABGAP1, RAC2, RAC3, RALB, RALGAPA2, RAN, RANGAP1, RASA2, RCBTB2, RGL2, RHEB, RHOA, RHOG, RHOT1, RP2, RPRD1B, RRAGB, RRAGC, RRAS2, SERINC1, SERINC3, SERINC5, SERPINA1, SERPINA3, SERPINB1, SERPINB6, SERPINB9, SERPIND1, SERPINE2, SERPINF1, SERPINF2, SERPING1, SERPINH1, SOS1, SRPRA, SYDE1, TBC1D15, TBC1D17, TBC1D24, TBC1D2B, TBC1D5, TBC1D9B, TSC2, XIAP

Column: 12967_2024_5211_MOESM3_ESM.xlsx-C_Proteins_per_category-Unnamed_15
Genes (78): AHCTF1, AIMP2, ANKRD28, ANKRD44, ANKS1A, APPL1, APPL2, ASCC3, AUP1, BAIAP2, BSG, CAP1, CASK, CAV1, CRK, CYFIP1, DAP3, DLG1, ECPAS, ELMO1, ELMO2, ELMOD2, ENAH, ERBIN, FRYL, GCN1, HP1BP3, KCTD12, KCTD14, KEAP1, LRRC40, LRRC59, MAGED1, MAPKAP1, MCM3AP, MMS19, MVP, NCDN, NCK1, PAK1IP1, PALLD, PALS1, PLIN3, PSAP, RANBP1, RANBP2, RANBP3, RGP1, RRBP1, RSU1, SCRIB, SEC63, SHC1, SLMAP, SNRNP200, SNX18, SNX2, SNX27, SNX5, SNX6, SNX8, SNX9, SWAP70, SYNJ2BP, TBL3, TES, TRAF1, TRAF6, TTC28, VAC14, VPS8, YWHAB, YWHAE, YWHAG, YWHAH, YWHAQ, YWHAZ, ZNF326

Column: 12967_2024_5211_MOESM3_ESM.xlsx-C_Proteins_per_category-Unnamed_18
Genes (19): ACBD5, ALB, APOA1, APOA2, APOB, APOC1, APOD, APOE, APOL2, ECI2, LRP1, SCAMP1, SCAMP2, SCAMP4, SLC25A4, SLC25A5, SRPRB, ST7, TF

Column: 12967_2024_5211_MOESM3_ESM.xlsx-C_Proteins_per_category-Unnamed_19
Genes (180): ABCF1, ABCF3, AGO1, AGO2, BOP1, CARS1, COPS5, COPS6, DAP3, DARS1, DARS2, DENR, EARS2, EEF1B2, EEF1D, EEF1E1, EEF2, EEFSEC, EFTUD2, EIF2B1, EIF2B2, EIF2B3, EIF2B4, EIF2B5, EIF2S1, EIF2S2, EIF3A, EIF3B, EIF3CL, EIF3D, EIF3E, EIF3F, EIF3G, EIF3H, EIF3I, EIF3K, EIF3L, EIF4E, EIF4G1, EIF4G3, EIF4H, EIF5A, EIF5B, ELAVL1, ETF1, FARS2, FARSA, FARSB, FMR1, FXR2, GSPT2, GTPBP1, HARS1, HBS1L, IARS1, IARS2, IMP3, LARS1, LARS2, LRRC47, MCTS1, MRPL10, MRPL15, MRPL2, MRPL20, MRPL22, MRPL23, MRPL27, MRPL3, MRPL30, MRPL39, MRPL43, MRPL45, MRPL48, MRPL49, MRPL58, MRPS10, MRPS12, MRPS15, MRPS16, MRPS17, MRPS2, MRPS23, MRPS26, MRPS30, MRPS31, MRPS33, MRPS34, MRPS35, MRPS5, MRPS7, MRPS9, MTIF2, NARS1, NHP2, PABPN1, PELO, PSMD7, RARS1, RBM34, RPL10, RPL10A, RPL11, RPL12, RPL13, RPL13A, RPL14, RPL15, RPL17, RPL18, RPL18A, RPL19, RPL21, RPL22, RPL23, RPL23A, RPL24, RPL26, RPL27, RPL27A, RPL28, RPL3, RPL30, RPL31, RPL32, RPL34, RPL35A, RPL36, RPL37, RPL38, RPL4, RPL5, RPL6, RPL7, RPL7A, RPL7L1, RPL8, RPL9, RPLP0, RPS10, RPS11, RPS13, RPS14, RPS15A, RPS16, RPS18, RPS19, RPS2, RPS20, RPS23, RPS24, RPS25, RPS26, RPS27, RPS3, RPS3A, RPS4X, RPS5, RPS6, RPS7, RPS8, RPS9, RPSA, RRP1, RRS1, RSL1D1, SARS2, SNU13, SRBD1, STRAP, TARS1, TARS2, TIA1, TIAL1, TUFM, VARS1, WARS1, WARS2, YARS1, YARS2

Column: 12967_2024_5211_MOESM3_ESM.xlsx-C_Proteins_per_category-Unnamed_20
Genes (35): ADGRA2, ADGRL2, ATP6AP2, AXL, CD14, CD44, EGFR, EPHB2, EPHB3, ERBB2, FZD6, GLUD1, GPHRA, GPRC5A, IGF1R, LIG3, LRIG1, LRRC17, NID1, OGFR, PDGFRB, PGRMC1, PGRMC2, PTK7, ROR2, SDC2, SFRP2, SIGMAR1, SIRPA, SSR3, SSR4, TF, TGFBR1, TKT, TMEM87A

Column: 12967_2024_5211_MOESM3_ESM.xlsx-C_Proteins_per_category-Unnamed_21
Genes (171): ABCA1, ABCA6, ABCB10, ABCB6, ABCB7, ABCB8, ABCC1, ABCC10, ABCC4, ABCD1, ABCD3, ADCK5, AP3D1, ARL6IP5, ATP11B, ATP11C, ATP1A1, ATP1B3, ATP2A2, ATP2B1, ATP2C1, ATP5F1A, ATP5F1B, ATP5F1C, ATP5F1E, ATP5ME, ATP5MG, ATP5MK, ATP5PB, ATP5PO, ATP6AP1, ATP6V0A1, ATP6V0A2, ATP6V0C, ATP6V0D1, ATP6V1A, ATP6V1B2, ATP6V1C1, ATP6V1H, ATP9A, CLCC1, CLCN3, CLCN7, CLIC1, CLIC4, CSE1L, DERL1, DERL2, FLOT1, FXYD1, GRPEL1, HTT, IPO11, IPO5, IPO7, IPO8, IPO9, ITPR2, ITPR3, KPNA1, KPNA3, KPNA6, KPNB1, LETM1, LETMD1, MMAA, MTCH2, NECAP2, NUP107, NUP155, NUP160, NUP210, NUP214, NUP37, NUP54, NUP93, NUP98, PGAP1, PITPNA, PLS3, PLSCR1, PPP4R3A, PRAF2, PXMP2, RANBP6, RFT1, RHBDD2, SAT2, SEC13, SEC61A1, SEH1L, SFXN1, SFXN2, SFXN3, SFXN4, SFXN5, SLC12A2, SLC12A4, SLC12A6, SLC12A7, SLC15A4, SLC16A2, SLC16A7, SLC17A5, SLC25A1, SLC25A10, SLC25A11, SLC25A12, SLC25A13, SLC25A19, SLC25A22, SLC25A24, SLC25A29, SLC25A3, SLC25A42, SLC27A1, SLC27A3, SLC27A4, SLC30A6, SLC30A9, SLC33A1, SLC35A1, SLC35B2, SLC35B3, SLC35B4, SLC35E1, SLC37A4, SLC39A11, SLC39A14, SLC40A1, SLC41A3, SLC43A3, SLC44A2, SLC4A1, SLC4A2, SLC5A6, SLC67A1, SLC7A1, SLC7A5, SLC9A1, SLCO2A1, SRP19, STOML2, TAP1, TAP2, TCIRG1, TIMM23B, TIMM9, TM9SF1, TM9SF2, TM9SF3, TM9SF4, TNPO1, TNPO2, TNPO3, TOMM20, TOMM22, TOMM40, TOMM40L, TOMM70, TPR, TRPM4, TRPV2, VDAC1, VDAC2, VDAC3, XPO1, XPO4, XPO5, XPO7, XPR1

Column: 12967_2024_5211_MOESM4_ESM.xlsx-A_Common_regulated_genes-Table_S2_Regulated_genes_between_scaffold-cultured_and_monolayer-cultured_cells
Genes (173): ACAA1, ACTN1, ACVR2B, ADSL, AFDN, AHI1, ALPK2, AMPD3, ANG, ANKRD12, AP1B1, AP2A1, APBB3, ARFGEF3, ARHGAP21, ARMC6, ARRB1, ARRDC3, ATP8B2, BICC1, BRD10, BTAF1, BTBD2, BTG1, BTG3, C1QTNF12, C2CD2, C6orf141, C9orf72, CA12, CA9, CAPRIN2, CCNG2, CD163L1, CDC42EP1, CDH2, CDKN2D, CHPF2, CIT, CLGN, CMPK2, CNN2, COL6A2, CRELD2, CRYL1, CTBS, CTPS1, DDAH1, DHCR24, DHX34, DOCK6, DOHH, DRAM2, EFEMP1, EIF3C, ENO2, ETS1, EXD3, EXPH5, F3, FAM174C, FMNL2, FSTL1, GABBR1, GADD45A, GATB, GCLM, GDAP1, GMDS, GNL3L, GOLGA8A, GOLGA8B, GPR162, HLA-B, HLA-E, IGIP, INSYN2B, ISG20, KDM7A, KRT10, KRT80, LARS2, LBR, LENG8, LYSMD2, MAP2K3, MAP3K14, MAST1, MATCAP1, MCAM, MID1, MND1, MT1X, MXI1, MYH9, NICOL1, NIPA2, NSUN2, NUCB2, OSCAR, P2RX4, PDE2A, PFAS, PGK1, PHETA1, PHF19, PHLDB3, PIM1, PLIN2, PLPP5, PNMA1, PNRC1, POLI, POLR1A, POLR3B, POP1, POPDC3, PRELID1, PREP, PRKAG2, PSAT1, PTGIR, PTPRN, PTPRR, RALGAPA1, RASA2, RBBP6, RDM1, RGS17, RING1, RORA, RPS6KA4, RPUSD1, RRP1, RTN4IP1, RYBP, SAT1, SEMA4B, SEMA7A, SFT2D2, SHOX2, SIGLEC15, SLC25A22, SLC2A3, SLC5A3, SLC7A5, SMIM14, SPDL1, SPPL2A, SPRY2, STC1, TENT4A, TFRC, THAP8, THBS1, TMEM134, TMEM158, TMEM255B, TP53, TSC22D3, TSSC4, TTC21A, TTC3, UTP14A, VAMP2, VCL, WDR4, WDR77, WNT3, XBP1, YTHDC1, ZC3H6, ZFP90
